Paper: PMC6817668 (part 1 of 3)
Source: Rummagene, which extracts columns of genes from supplementary tables. Genes are given as human symbols even where the study used another organism, and not in the table's order.

Column: mmc2.xlsx-Table_S4-Unnamed_1
Caption: incorporated all stages of RC development to active filtering nephrons (Figures 2A and S1, **Table S1**)  Tables S1–S15
Genes (1091): A2M ABLIM1 ABTB3 ACSM3 ACTN1 ACTN4 ADAM33 ADAMTS16 ADAMTS6 ADAMTS9 ADAMTSL1 ADD3 ADGRB3 ADGRF5 ADGRG2 ADGRL1 ADGRL2 ADGRL3 AFDN AFF1 AFF3 AFF4 AFG2A AGAP1 AGBL4 AGO3 AHI1 AHNAK AIF1L AIG1 AKAP12 AKAP9 AKT3 ALCAM ALDH1A2 ALMS1 ANK3 ANKRD17 ANKRD36 ANKRD36C ANKRD44 ANKS1A ANKS1B ANP32B ANTXR1 AOAH AOPEP APBA1 APBB2 APIP APOLD1 APP ARHGAP11B ARHGAP24 ARHGAP26 ARHGAP28 ARHGAP29 ARHGAP31 ARHGAP42 ARHGAP6 ARHGEF12 ARHGEF3 ARHGEF7 ARID5B ARIH1 ARL15 ARMH4 ARNT2 ASIC2 ASPM ASTN2 ASXL1 ATAD2 ATAD5 ATF3 ATF7IP2 ATP1B3 ATP2B1 ATP6V0D2 ATP8B1 ATP8B4 ATRNL1 ATXN2 AUTS2 B2M B4GALNT3 B4GALNT4 B4GALT1 BACH1 BACH2 BAZ1A BAZ1B BAZ2B BCAM BCAS3 BCL2 BICC1 BICD1 BMP7 BMPER BMPR1B BNC2 BNIP3L BRCA1 BRD2 BRD8 BRIP1 BTAF1 C21orf58 C5AR1 CA10 CACHD1 CACNA1C CACNA2D1 CACNA2D3 CADM1 CADPS2 CALCRL CALD1 CAMKMT CARMIL1 CASK CAST CBLB CBX5 CCBE1 CCDC138 CCDC14 CCDC148 CCDC18 CCDC198 CCDC30 CCDC80 CCDC88A CCDC88C CCN1 CCN2 CCND1 CCND2 CCNF CCNL1 CCNL2 CCSER1 CD2AP CD34 CD44 CD74 CD81 CD83 CDC14A CDC14B CDC25C CDC27 CDH11 CDH12 CDH13 CDH4 CDH5 CDH6 CDK19 CDK5RAP2 CDK5RAP3 CDK6 CDON CECR2 CENPE CENPF CENPK CENPP CEP112 CEP128 CEP135 CEP152 CEP192 CEP350 CEP57 CFAP44 CFL1 CGNL1 CHAF1A CHD3 CHD7 CHRM3 CHST11 CHTF18 CIP2A CIT CKAP5 CLDN11 CLEC18B CLIC4 CLIC5 CLSPN CMC2 CNKSR3 CNTLN CNTN4 CNTN5 CNTNAP2 CNTRL COBL COBLL1 COL12A1 COL13A1 COL16A1 COL1A1 COL1A2 COL21A1 COL23A1 COL27A1 COL3A1 COL4A1 COL4A2 COL4A3 COL4A4 COL5A1 COL5A2 COL6A1 COL6A2 COL6A3 CPAP CPED1 CPQ CPXM1 CRACD CREB5 CREM CRIM1 CSMD1 CSMD2 CTCF CTDSPL CTNNA3 CTSB CTTNBP2 CUBN CUX1 CUX2 CWF19L2 CYP1B1 CYP26B1 CYTH4 DAAM1 DAB1 DACH1 DACH2 DCC DCDC2 DCHS2 DDX11 DDX17 DDX46 DEK DENND4A DENND5A DENND5B DEPDC1B DGCR8 DGKB DHRS3 DIAPH3 DISC1 DLC1 DLG1 DLG2 DLGAP1 DMD DNAAF9 DNAH14 DNAJA1 DNAJB1 DNM1 DNM3 DNMT1 DOCK1 DOCK2 DOCK3 DOCK4 DOCK8 DOCK9 DOK6 DPH6 DPP10 DPP6 DPYD DRC8 DSP DST DTL DUSP1 DYSF DZIP3 EBF1 EBF2 ECHDC2 EEF2 EFNA5 EFNB2 EGFL7 EGR1 EHBP1 EIF3A EIF4G2 EIF5B ELK3 ELMO1 ELOVL5 EMCN EMID1 EML2 EML4 ENOSF1 ENOX1 ENPEP EPB41L2 EPB41L5 EPHA7 EPHB2 EPS8L2 ERBB4 ERC2 ERG ESRRG ETS1 EYA1 EZH2 EZR FAAH2 FANCA FANCC FANCD2 FANCI FARP1 FARS2 FAT3 FBLN1 FBLN7 FBN2 FBXL20 FBXL7 FGF13 FGFR1 FGFR3 FHIT FHOD3 FIGN FLI1 FLNA FLRT2 FLT1 FLT4 FMN1 FMNL2 FN1 FNBP1 FNBP1L FNDC3B FOS FOSB FOSL2 FOXK2 FOXN3 FOXO1 FOXP1 FOXP2 FRAS1 FREM1 FREM2 FRMD1 FRMD3 FRMD4A FRMD4B FRS2 FRY FRYL FSTL1 FTH1 FTL FYN GADD45B GALNT17 GALNT18 GAPDH GAS2L3 GAS7 GATA3 GDI1 GHR GJC1 GLCCI1 GLI2 GLIS3 GLS GLYATL2 GMDS GNA14 GNAI2 GNAQ GNAS GNG7 GOLGA4 GOLGA8A GOLGA8B GPC3 GPC5 GPC6 GPHN GPR137C GRB10 GRHL2 GRID2 GRIK2 GRIN2A GRM7 GSK3B GTF2IRD1 GTSE1 GULP1 HBEGF HDAC4 HDAC7 HDAC9 HECW2 HELLS HES1 HIP1 HIPK2 HIVEP2 HIVEP3 HLA-B HLA-C HLA-DRB1 HLA-E HMCN1 HMGB2 HMGN1 HNRNPC HNRNPD HNRNPH1 HNRNPU HOXB3 HOXD10 HOXD11 HP1BP3 HS6ST3 HSP90AA1 HSP90AB1 HSP90B1 HSPA12A HSPA1A HSPA1B HSPB1 HSPD1 HSPG2 HSPH1 HYDIN ICAM1 IGF1 IGF2BP3 IGFBP4 IGFBP5 IGFBP7 IL1B IL1RAPL1 ILF3 IMMP2L INCENP INPP4B INPP5D INTS6 IQCJ-SCHIP1 IQCN IQGAP2 IRF1 ISYNA1 ITGA1 ITGA3 ITGA8 ITGA9 ITGB8 ITPR1 ITPR2 ITSN2 IVNS1ABP JAG1 JAM3 JARID2 JMJD1C JUN JUNB JUND KALRN KANK1 KANSL1L KANTR KAT6B KAZN KCNB2 KCND2 KCNIP4 KCTD1 KCTD8 KDM2B KDR KHDRBS1 KHDRBS2 KIAA1217 KIF11 KIF12 KIF14 KIF15 KIF18B KIF20B KIF22 KIF23 KIF26B KIF2C KIF4A KIRREL1 KIRREL3 KITLG KLF12 KLF2 KLF6 KLHL29 KNL1 L3MBTL4 LAMA1 LAMA2 LAMA4 LAMA5 LAMB1 LAMC3 LAPTM5 LARP7 LCORL LDB2 LGMN LGR4 LHFPL6 LHX1 LIMCH1 LINGO2 LMX1B LRBA LRCH1 LRFN5 LRMDA LRP1 LRP1B LRP2 LRRC4C LRRC7 LRRIQ1 LSAMP LTBP1 LTBP3 LUC7L3 LUZP1 LUZP2 LYN MACC1 MACF1 MACROD2 MAFB MAGI1 MAGI2 MAML2 MAML3 MAP1B MAP2 MAP3K8 MAP4 MAPK10 MARCKS MAST4 MBD5 MBNL2 MCAM MCC MCM7 MCU MECOM MEF2A MEF2C MEIS1 MEIS2 MGAT4C MGAT5 MID1 MIPOL1 MIS18BP1 MKI67 MME MMS22L MNS1 MOXD1 MRC2 MSI2 MSN MTARC1 MTCL2 MTSS1 MTX2 MXRA8 MYH10 MYH9 MYL6 MYO10 MYO1D MYO1E MYO3B MYO6 MYO9A MYO9B NAALADL2 NALF1 NAMPT NAP1L1 NASP NAV1 NAV2 NAV3 NBAS NCALD NCAM1 NCAPG NCKAP5 NCOA1 NCOA7 NDC80 NEBL NEDD4L NES NFAT5 NFATC2IP NFIA NFIB NFIC NFKB1 NFKBIA NHS NKAIN2 NKAIN3 NLK NOP56 NOTCH2 NOTCH3 NPAS3 NPHS1 NPHS2 NR2F1 NR2F2 NR4A1 NR4A2 NR4A3 NREP NRG1 NRG3 NRP2 NRXN1 NRXN3 NSD2 NSUN6 NTM NTN1 NTNG1 NTRK2 NTRK3 NUCKS1 NUCLEOLIN NUF2 NUMB NUSAP1 OPCML OXR1 P3H2 PABPC1 PACRG PALLD PALM2AKAP2 PALS1 PAM PAMR1 PARD3 PARD3B PATJ PAX2 PAX8 PAXBP1 PBRM1 PBX1 PBX3 PCDH15 PCDH17 PCDH7 PCDH9 PCF11 PCNT PDE10A PDE1A PDE3A PDE3B PDE4A PDE4B PDE4D PDE8A PDGFRB PDS5A PDS5B PDZD2 PDZRN4 PEAK1 PECAM1 PELI2 PER1 PFKFB3 PHACTR1 PHACTR4 PHF3 PHIP PHTF2 PIBF1 PICALM PIEZO2 PIF1 PIK3C2G PIP5K1B PITPNC1 PKHD1 PKP4 PLA2R1 PLAT PLAUR PLCB1 PLCE1 PLCH1 PLCL1 PLEKHA1 PLEKHA4 PLEKHA5 PLEKHG1 PLEKHG2 PLPP3 PLVAP PLXDC2 PLXNA2 PLXNA4 PLXNB1 PLXND1 PNISR PNPT1 PODXL POLA1 POLE POLQ POSTN PPFIBP1 PPIL2 PPM1E PPM1H PPP1R12C PPP1R13B PPP1R15A PPP1R9A PPP2R5C PRC1 PRCP PRDM16 PRICKLE1 PRICKLE2 PRIM2 PRKCA PRKCB PRKCE PRKCH PRKD1 PRKDC PRKG1 PRKN PRRC2C PSAP PSD3 PSIP1 PTGES3 PTH1R PTH2R PTK2 PTMA PTMS PTN PTOV1 PTPN13 PTPN14 PTPN3 PTPRB PTPRD PTPRF PTPRG PTPRM PTPRO PTPRQ QKI RAB11FIP3 RAB7A RABGAP1L RAI14 RALYL RANBP17 RANBP2 RANGAP1 RAP1B RAP1GAP2 RAPGEF1 RAPGEF4 RAPGEF5 RARB RASAL2 RASGRP3 RASSF8 RBBP6 RBFOX1 RBFOX2 RBM47 RBMS1 RBMS3 RBMX RBPMS RCOR1 RDX REL RERE RETREG1 RFC1 RFC3 RFX2 RFX7 RGL3 RGS1 RGS12 RGS2 RGS7 RIF1 RILPL2 RIPOR1 RNF130 RNF213 ROBO2 ROR1 ROR2 RORA RPL23 RPL38 RPS6KA2 RRBP1 RRM2 RTN4 RUFY3 RUNX1 SAMD11 SAMD4A SASH1 SAT1 SBF2 SCAPER SCLT1 SCMH1 SDK1 SEMA3B SEMA5A SEMA5B SEMA6D SEPTIN11 SERINC5 SERPINH1 SETBP1 SF3B3 SFMBT2 SGIP1 SGK1 SH3PXD2A SH3RF1 SH3RF3 SHANK2 SHANK3 SHISA9 SIK2 SIK3 SIL1 SIM1 SINHCAF SIPA1L1 SIPA1L3 SKIL SLC13A1 SLC14A2 SLC20A2 SLC2A13 SLC2A3 SLC35F1 SLC38A1 SLC4A4 SLC4A7 SLC8A1 SLC9A9 SLCO3A1 SLIT2 SLIT3 SMAD5 SMARCC1 SMC2 SMC3 SMC4 SMCHD1 SMOC2 SMURF2 SNRK SNTB1 SNTG2 SNX29 SOBP SORBS1 SORBS2 SORCS2 SORCS3 SOX4 SOX6 SP100 SPAG9 SPARC SPATA22 SPATS2L SPEF2 SPIDR SPOCK2 SPON1 SPTAN1 SPTBN1 SQSTM1 SREBF2 SRGAP1 SRGAP2 SRGN SRRM1 SRSF10 SSBP2 SSH2 ST3GAL3 ST3GAL6 ST6GAL1 ST6GALNAC3 STAB1 STARD13 STARD9 STAT3 STOX2 STXBP5 SUGP2 SULF1 SULF2 SULT1E1 SVIL SYNDIG1 SYNE1 SYNE2 SYT1 TACC1 TACC3 TAMALIN TANC1 TANC2 TAOK1 TAOK3 TBC1D32 TBC1D9 TBCD TBL1XR1 TBX2 TBXAS1 TCF4 TCF7L1 TCF7L2 TEK TENM2 TENM3 TENM4 TFRC TGFBI TGFBR3 THSD4 THSD7A TIAM1 TIMM23B TIMP2 TIMP3 TJP1 TLN2 TMEM131L TMEM132D TMSB10 TMTC1 TMTC2 TNC TNFRSF10D TNFRSF1B TNRC6B TNS3 TOP1 TOP2A TPM1 TPM4 TPT1 TPX2 TRA2A TRA2B TRABD2B TRAK1 TRAPPC9 TRERF1 TRHDE TRIO TRPM3 TSC22D2 TSHZ2 TSPAN18 TSPAN5 TSPYL2 TTC28 U2SURP UACA UBC UBE2C UBE2E2 UBE2G2 UBE2H UBE2I UBE2R2 UBR1 ULK4 UNC5C UNC5D UPF3B USP36 USP53 UST UTRN VAV1 VAV3 VCAN VCL VEGFA VIM VOPP1 WASF3 WDPCP WNK2 WSCD1 WT1 WWC1 WWC2 WWOX WWTR1 XKR4 XYLT1 YES1 ZBTB20 ZBTB46 ZBTB7C ZC4H2 ZDHHC14 ZDHHC20 ZEB1 ZEB2 ZFHX3 ZFP36 ZFP36L1 ZFPM2 ZHX2 ZMAT4 ZMIZ1 ZNF331 ZNF385D ZNF423 ZNF516 ZNF521 ZNF704 ZNF83 ZNF91 ZNRF3 ZRANB3 ZSWIM6

Column: mmc2.xlsx-Table_S4-Unnamed_10
Caption: incorporated all stages of RC development to active filtering nephrons (Figures 2A and S1, **Table S1**)  Tables S1–S15
Genes (152): ADGRG2 AGBL4 APIP APOLD1 ARHGAP11B ASPM ASTN2 ATP1B3 BMPER BRIP1 CCDC198 CCND1 CD74 CD83 CDH4 CENPE CENPF CHRM3 CLDN11 CLIC5 CLSPN CMC2 COL12A1 COL16A1 COL1A1 COL1A2 COL23A1 COL3A1 CUBN DAB1 DACH2 DCDC2 DGKB DIAPH3 DNAJB1 DSP DTL EBF1 EGFL7 EMID1 ERBB4 ESRRG EYA1 FANCA FANCI FLRT2 FLT1 FREM1 GATA3 GLYATL2 GNA14 GPC5 GRID2 GRIK2 GRIN2A HDAC9 HMCN1 HSPA1A HSPA1B HSPG2 IGF1 IGFBP5 JAG1 KCND2 KCNIP4 KCTD8 KHDRBS2 KIF20B KIF26B KIF2C KLF2 KLHL29 KNL1 LAMC3 LDB2 LGMN LHX1 LIMCH1 LRP2 LRRC4C MAGI2 MCAM MECOM MEF2C MGAT4C MKI67 MTX2 MYO10 MYO6 NCALD NKAIN3 NOP56 NPHS1 NPHS2 NR4A2 NRG1 NTN1 PALLD PAMR1 PAX2 PAX8 PCDH15 PCDH9 PDE3A PDGFRB PDZRN4 PIEZO2 PIF1 PKHD1 PLA2R1 PLAT PLAUR PLCE1 PODXL PRDM16 PTH2R PTPRO PTPRQ RFC3 ROR1 SAMD11 SAT1 SHANK3 SHISA9 SIM1 SLC13A1 SLC14A2 SLC35F1 SLC8A1 SLIT2 SLIT3 SMC4 SNTG2 SPARC SPATA22 SPON1 SRGN STAB1 SULT1E1 TACC3 TANC1 TAOK1 TENM3 TLN2 TMEM132D TMTC1 TNC TNFRSF1B TOP2A TRPM3 WASF3 ZEB2

Column: mmc2.xlsx-Table_S6-Unnamed_1
Caption: incorporated all stages of RC development to active filtering nephrons (Figures 2A and S1, **Table S1**)  Tables S1–S15
Genes (961): ABLIM1 ABLIM2 ACRV1 ACTG1 ADAM10 ADAM12 ADAMTS16 ADAMTS2 ADAMTS9 ADCY6 ADGRA1 ADGRB3 ADGRL3 ADORA1 AFDN AGBL4 AGPAT4 AHDC1 AHI1 AIF1L AIG1 AKAP12 ALCAM ALS2CL ANK3 ANKRD30BL ANKS1A ANLN ANP32E ANXA11 AP3B1 APBA1 APBB2 APIP ARG2 ARGLU1 ARHGAP11B ARHGAP20 ARHGAP22 ARHGAP23 ARHGAP24 ARHGAP28 ARHGAP32 ARHGAP6 ARHGEF12 ARHGEF28 ARHGEF3 ARL15 ARMH4 ARNT2 ARVCF ASPM ASTN2 ATAD2 ATAD5 ATF3 ATP10A ATP6V0D2 ATRX B4GALNT3 B4GALNT4 BACH1 BACH2 BAX BCAM BCL11A BCL6 BDP1 BICC1 BMERB1 BMPR1B BNIP3L BPNT2 BPTF BRCA1 BRD4 BRIP1 BRSK1 BST2 C12orf60 C1RL C21orf58 C7orf57 C8orf58 CA10 CACNA1D CACNA1S CACNA2D3 CACNB4 CADM1 CAMKMT CAPZB CARD10 CARMIL1 CASP7 CAST CASZ1 CBLB CCAR1 CCBE1 CCDC138 CCDC14 CCDC146 CCDC150 CCDC171 CCDC18 CCDC198 CCDC33 CCDC39 CCDC40 CCDC88C CCN1 CCN2 CCND1 CCNL1 CCSER1 CD24 CDC14A CDH1 CDH10 CDH11 CDH16 CDH20 CDH4 CDH6 CDYL CELF2 CELSR1 CENPE CENPF CENPK CEP135 CEP152 CEP57 CERS6 CFAP44 CFAP91 CGNL1 CHAF1A CHD1 CHD2 CHST11 CIP2A CIRBP CLASP1 CLCN5 CLDN5 CLEC16A CLEC18B CLIC5 CLMN CLP1 CLSPN CLTCL1 CLU CMC2 CMTR2 CMYA5 CNKSR3 CNOT11 CNTN5 COA1 COBL COBLL1 COL22A1 COL26A1 COL27A1 COL4A1 COL4A3 COL4A4 COPG2 CORO2B COTL1 CPEB4 CPQ CPXM1 CR1 CRB2 CREB5 CRYL1 CSMD2 CSPP1 CTDSPL CTNNA3 CTTNBP2 CUBN CXXC4 CYS1 CYYR1 DAB1 DACH1 DCC DCDC1 DCDC2 DCHS2 DDN DDX17 DDX46 DEK DENND2A DENND3 DEPDC1B DHRS13 DIAPH3 DIP2C DIXDC1 DLC1 DLG2 DLGAP1 DNAAF9 DNAH14 DNAH6 DNM1 DNMT1 DOCK4 DOCK5 DOK6 DPF3 DPP6 DPY19L2 DPYD DSC2 DST DUSP26 DYNC2H1 DYNLT2 DZIP1L DZIP3 E2F3 EEF1D EEF2 EFEMP2 EGR1 EHMT1 EHMT2 EIF2B4 EIF3A EIF3J EIF3M EIF4G3 EIF5B ELF3 ELFN1 ELL ELP5 EMC2 EMID1 EML2 EMX2 ENC1 ENO1 ENPEP ENPP3 ENSA EPB41L3 EPCAM EPHA2 EPHA4 EPHA7 EPOR ERBB4 ERI3 ESPL1 ESRRG EZH2 F10 FAAH2 FAM149A FAM171A1 FAM227A FAM53C FAM81A FANCA FANCD2 FANCI FAR2 FARP1 FBLIM1 FBN2 FBRSL1 FBXL7 FDPS FGD4 FGF1 FGF9 FGFR2 FGFR3 FGGY FHIT FHOD3 FIGN FLNB FMN1 FMN2 FMR1 FNBP1 FNDC3B FOS FOSB FOSL2 FOXC1 FOXC2 FRA10AC1 FREM1 FRMD1 FRMD3 FRS2 FRY FTL FUT9 FYN FZD4 GALNT14 GALNT18 GALNT7 GARIN1B GAS6 GATA3 GATAD2A GDI1 GFRA1 GHR GJC1 GLCCI1 GLIS3 GLS GLYATL2 GMDS GNB1 GNG4 GOLGA6L9 GOLIM4 GPC3 GPC5 GPC6 GPHN GPR137C GPR156 GPRC5B GRAMD1C GRB7 GRHL2 GRID2 GRIK2 GRIN2A GRIN2B GRK5 GRM8 GRTP1 GSG1L GSN GTF2IRD1 GTF3C4 GTSE1 GULP1 HAS2 HDAC4 HELLS HES1 HLA-DQB1 HMGA1 HMGA2 HNF1B HNRNPF HNRNPH3 HOXB3 HOXB7 HOXD3 HOXD8 HPN HPS6 HS6ST3 HSP90AA1 HSP90AB1 HSPA12A HSPD1 HTRA1 HUNK HYDIN ID4 IFI6 IGF2BP3 IGFBP7 IL1RAPL1 IL36B ILF3 ILK IMMP2L IMPDH1 INCENP INF2 INPP4B INTS6 IPPK IQCJ-SCHIP1 IQCK IQCN IQGAP2 IQSEC1 ITGA3 ITIH5 ITPKA IVNS1ABP JADE3 JAG1 JAKMIP2 JAKMIP3 JARID2 JMJD1C JUN JUND KALRN KANK1 KAT2B KAZN KCNH2 KCNIP4 KCNJ15 KCTD1 KCTD11 KCTD16 KCTD8 KDM2B KDM5B KHDRBS2 KIAA1217 KIF12 KIF15 KIF18B KIF20B KIF23 KIF2C KIF4A KIRREL1 KLF6 KLHL13 KLHL29 KNTC1 KYAT1 L1TD1 L3MBTL4 LAMA1 LAMA4 LAMA5 LARGE1 LDLR LGALS8 LHX1 LIMCH1 LIMS2 LINGO1 LINGO2 LLGL2 LMNA LMX1B LPP LRFN5 LRP5 LRRC4C LRRC7 LRRIQ1 LRRTM3 LRTM2 LSAMP LTBP4 LUZP2 LYPD6B MACC1 MACROH2A2 MAFB MAFF MAGEA8 MAGI1 MAGI2 MAGI3 MAL MAML2 MAP3K1 MAP3K14 MAP7 MAPK15 MAST4 MASTL MCC MCF2L MCM10 MCM7 MCU MCUB MDN1 MECOM MEGF11 MET MFHAS1 MFSD6 MGAT4C MGAT5 MID1 MIS18BP1 MITF MKI67 MME MMP16 MMS22L MNS1 MOXD1 MPC1 MRC2 MRGPRF MRPS31 MSRB3 MTARC1 MTCL1 MTX2 MUC6 MUSK MXD3 MXRA8 MYH10 MYL9 MYO10 MYO3A MYO3B MYO6 MYO9B NAA40 NAALADL2 NALF1 NAP1L4 NASP NCALD NCAPD2 NCKAP5 NCOR2 NDNF NDUFA8 NEBL NECAB1 NECAB2 NES NFASC NHERF2 NHS NHSL1 NKAIN2 NKAIN3 NLGN4Y NLK NOLC1 NOP58 NOTCH1 NOTCH3 NPAS3 NPHS1 NPHS2 NPR1 NR2F2 NR3C2 NR4A3 NRAS NRG1 NRIP2 NRP1 NRXN3 NSD2 NSUN6 NT5DC1 NT5DC3 NTNG1 NTRK2 NUCKS1 NUCLEOLIN NUP210L NUP42 NUP98 NUSAP1 NXN OLFM2 OLFM3 OLFML2A OXNAD1 P3H2 PACRG PACSIN2 PAG1 PALM2AKAP2 PALM3 PALS1 PAMR1 PAPPA PAPPA2 PARD3B PARD6G PARVA PASK PATJ PAX2 PAX8 PBX1 PCDH7 PCDH9 PCED1B PCF11 PCLO PCNT PCNX2 PDE10A PDE3A PDE3B PDE4DIP PDE6B PDE7B PDE9A PDHX PDLIM5 PDLIM7 PDZRN3 PELI2 PFKFB3 PGGHG PGRMC2 PHACTR4 PHF21A PHF3 PHLDB1 PIF1 PIGC PITPNA PITPNC1 PKHD1 PKNOX2 PLA2G15 PLA2R1 PLCB1 PLCE1 PLCH1 PLCL2 PLEC PLEKHA1 PLPPR1 PLTP PLXNA4 PLXNB1 PNPT1 PODXL PODXL2 POLE PON2 PPFIA4 PPFIBP1 PPM1H PPM1N PPP1R12C PPP2R2B PRC1 PRDM16 PRKAR1B PRKCA PRKDC PRKG1 PRKN PRODH2 PROM1 PRR16 PRRC2B PRUNE2 PSD3 PSMD10 PTH1R PTH2R PTPN1 PTPN13 PTPN3 PTPRD PTPRG PTPRK PTPRM PTPRO PTPRQ QTMAN RAB35 RAB3IP RABGAP1L RADIL RALGAPA2 RALYL RANBP17 RAP1GAP2 RAPGEF3 RAPH1 RASGEF1B RASSF8 RBBP6 RBFOX1 RBM17 RBM25 RBM41 RBM47 RBMS1 RCC2 RCL1 RCOR1 RELN RERG RET RETREG1 RFC3 RFX2 RGL3 RGS3 RHPN1 RHPN2 RIPOR1 RNF180 RNFT2 ROBO2 ROR1 RORA RPL23 RPL39 RPS12 RPS19 RPS4Y1 RPS6KA6 RPS9 RRM2 RYR1 RYR3 SAMD11 SAMD12 SAMD4A SAMD5 SAPCD2 SBF2 SCAPER SCLT1 SCUBE3 SDK1 SEMA3B SEMA3C SEMA3D SEMA3F SEMA6A SEPTIN11 SEPTIN6 SERINC5 SERPINI2 SETBP1 SF3B3 SFMBT2 SFPQ SFXN2 SGIP1 SGK2 SH3RF2 SH3YL1 SHANK2 SHC2 SHISA9 SIM1 SIM2 SIPA1L3 SKI SLC12A1 SLC12A2 SLC12A8 SLC13A1 SLC14A2 SLC15A1 SLC20A1 SLC20A2 SLC26A3 SLC35F4 SLC38A1 SLC44A3 SLC44A5 SLC4A4 SLC4A7 SLC8A1 SLC9A1 SLCO3A1 SLCO5A1 SLIT2 SLTM SMAD5 SMARCA4 SMARCC1 SMC4 SMOC1 SMYD3 SNCA SNTB1 SNTB2 SNTG2 SNU13 SNX29 SORBS2 SOST SOX4 SPARC SPATA22 SPEF2 SPIDR SPOCK1 SPOCK2 SPON1 SPON2 SPTAN1 SPTLC3 SRGAP1 SRGAP2 SRGAP2C SRGAP3 SSBP2 SSBP3 SSH2 ST14 ST3GAL1 ST3GAL3 ST3GAL6 ST6GALNAC3 STAC STAG1 STAT3 STON1-GTF2A1L STON2 STT3B STX7 SUGCT SULF1 SUPT16H SWAP70 SYK SYMPK SYNDIG1 SYNJ2 SYNPO SYTL1 SYTL2 SYTL4 TACR3 TANC1 TAOK1 TBC1D14 TBC1D16 TBC1D4 TBC1D9 TBX2 TBXAS1 TCERG1 TCF21 TCF25 TCF4 TCF7L1 TCTN2 TDRD15 TENM1 TENM2 TENM4 TET3 TEX9 TFDP2 TGFBR3 THOC2 THRB THSD7A TIAM1 TJP1 TJP2 TLE4 TLN2 TMEM150C TMEM266 TMEM51 TMEM64 TMEM72 TMOD1 TMOD3 TMSB10 TMTC1 TMTC2 TNC TNFRSF10B TNFRSF12A TNIK TNKS TNNT2 TNS2 TNS3 TOLLIP TOP2A TPM4 TPST1 TRA2A TRAM2 TRHDE TRIM54 TROAP TRPM3 TRPS1 TSGA10 TSHZ2 TSPAN18 TSPAN2 TSPAN5 TTC12 TTC23 TTYH3 TUBB2B TULP4 TXNIP TYMS TYRO3 U2SURP UBA52 UBALD1 UBE2H UBE2R2 UNC13C UNC5C UNC5D UNCX UTRN VAV3 VCAN VCL VEGFA VEPH1 VIM WASF2 WDHD1 WDR1 WDR43 WDR49 WDR91 WFDC2 WSCD1 WT1 WWC1 XKR4 XYLT1 YTHDC1 ZBTB34 ZBTB46 ZBTB7C ZC3HAV1 ZC4H2 ZDHHC14 ZHX3 ZNF24 ZNF277 ZNF385B ZNF385D ZNF43 ZNF568 ZNF577 ZNF730 ZNG1A ZRANB3 ZSWIM5 ZZZ3

Column: mmc2.xlsx-Table_S7-Unnamed_6
Caption: incorporated all stages of RC development to active filtering nephrons (Figures 2A and S1, **Table S1**)  Tables S1–S15
Genes (178): AATF ACSS3 ADCY2 ADGRG2 ADM AFAP1L2 AFDN ALDH1A2 ANKRD33B APIP ARHGAP26 ARL4C ASTN2 ATP10A BCAM BCL11A BMP4 CALCA CAV2 CCN2 CCND1 CDH4 CDH6 CDYL CELF2 CHST11 CLDN5 COL13A1 COL18A1 COL1A1 COX5B CREB3L2 CRIM1 CSMD2 CSPP1 DAB1 DBI DDX10 DDX21 DENND4A DIAPH2 DIRAS2 DLL1 DSP DUSP9 EBF1 EDNRA EFNB2 EIF3A EIF3J ELOVL5 EMID1 EPB41L4A EPHA2 EXT1 FAM81A FBLN2 FJX1 FOXC2 FRMD4B FSCN1 FYN GABRG3 GALNT13 GALNT2 GALNT7 GJA1 GLI3 GPC5 GRID1 GRID2 GRIK1 GRIK3 GRIN2A GUCY1B1 H2BC5 HES1 HEY1 HIPK2 HS6ST1 HSP90AB1 HSP90B1 HSPA1B HSPD1 HSPH1 ID1 IGFBP2 IL1R1 INTS1 IQCK ISG15 ITGA6 ITPR1 JAG1 JARID2 KLHL29 LAMC1 LARGE1 LFNG LHX1 LOXL1 LYPD1 LYPD6 MAGI1 MAP3K5 MARCHF3 MED12L MET MUSK MYO1E NAA16 NID1 NLGN4X NMU NOTCH3 NRG1 NRGN NRXN3 NTM OCA2 OLFM3 OSBPL10 OSR2 PAX8 PBX1 PDE10A PDE4B PDE4D PDGFD PELI1 PHACTR3 PIP5K1B PITPNC1 PLCG2 PLCH1 PLOD2 PLPP3 PLXNA2 PLXND1 PSMD11 PTPRE RAB11FIP1 RBM20 RFTN1 RHPN2 RUFY3 SAMD11 SDC2 SET SFMBT2 SLBP SLC2A13 SLC35F4 SLC39A8 SLIT3 SMAD9 SMARCC1 SMS SORL1 SRSF12 SSRP1 ST3GAL1 STXBP5L SYNDIG1 TAOK1 TES TGFA TLN2 TMEM132B TMTC1 TNNT3 TRIM54 TSC22D3 TTYH1 WDR86 WNK2 ZNF536 ZNF750

Column: mmc2.xlsx-Table_S7-Unnamed_24
Caption: incorporated all stages of RC development to active filtering nephrons (Figures 2A and S1, **Table S1**)  Tables S1–S15
Genes (69): AATF ADM ALDH1A2 BCAM BCL11A BMP4 CALCA CAV2 CCN2 CDH4 CDH6 CHST11 CLDN5 COL13A1 COL18A1 COL1A1 CRIM1 DAB1 DLL1 DSP EDNRA EFNB2 EPHA2 FBLN2 FOXC2 FYN GJA1 GLI3 GRID2 HES1 HEY1 HIPK2 HS6ST1 HSP90AB1 HSPD1 HSPH1 ID1 IGFBP2 IL1R1 ITGA6 JAG1 JARID2 LAMC1 LFNG LOXL1 MAGI1 MET MYO1E NID1 NLGN4X NOTCH3 NRG1 NRXN3 NTM PAX8 PBX1 PDGFD PELI1 PLCG2 PLPP3 PLXND1 RBM20 SLIT3 SMAD9 TGFA TLN2 TNNT3 TRIM54 TTYH1

Column: mmc2.xlsx-Table_S8-Unnamed_1
Caption: incorporated all stages of RC development to active filtering nephrons (Figures 2A and S1, **Table S1**)  Tables S1–S15
Genes (405): ABLIM2 ACKR3 ADAMTS1 ADAMTS9 ADGRA1 ADGRV1 ADM AHNAK AIF1 AIF1L ALCAM ALS2CL ANXA2 APBA1 APBB2 APIP ARHGAP20 ARHGAP23 ARHGAP24 ARHGAP28 ARHGAP29 ARHGEF12 ARHGEF16 ARHGEF26 ARHGEF3 ARMH4 ATP10A ATP1A1 ATP6V0D2 AXDND1 BACH1 BCAM BMP2 BNC2 BNIP3L BPNT2 C12orf60 C7orf57 C8orf58 CA10 CAMK2A CARD10 CAST CASZ1 CBLB CCBE1 CCDC39 CCN2 CD200 CD2AP CD96 CDC14A CDH10 CDH13 CDH18 CDK6 CDKN1C CDS1 CELF2 CFAP57 CGNL1 CIRBP CLDN5 CLIC5 CLRN3 CMC2 COL22A1 COL3A1 COL4A3 COL4A4 CORO2B CPEB4 CPNE8 CPXM1 CR1 CRB2 CREB3L2 CRIM1 CTDSPL CTNNA3 CTTNBP2 DACH1 DACH2 DAG1 DCAF6 DDN DENND3 DENND4A DEPTOR DLG2 DOCK4 DPF3 DPH5 DPH6 DSC2 DST EFEMP1 EFNB2 EIF3M ELF1 ELL2 EML2 ENPEP EPS8L2 ERBB4 ERC2 EYS F3 FAM81A FAT1 FBLN2 FGF1 FGFR4 FGFRL1 FIGN FMN2 FNBP1 FNDC3B FOXC1 FOXC2 FOXO3 FOXP2 FRMD1 FRMD3 FRS2 FRY FUT8 FYN GADD45A GADL1 GALNT2 GAS6 GHR GLS GMDS GNAO1 GPC6 GPHN GRIK2 GRK5 GSN GSTA4 GUCY1B1 GULP1 HES4 HSPA12A HTRA1 IFI6 ILDR2 INF2 IQCJ-SCHIP1 IQGAP2 IQSEC1 IQSEC2 ITGA3 ITGB8 ITIH5 ITM2B JAKMIP2 JARID2 JHY KCTD16 KIRREL1 KLHL29 KLHL42 KMO KYAT1 LAMA5 LEPR LGALS8 LGR4 LIMS2 LINGO2 LMX1B LOX LOXL1 LPCAT2 LRRC2 LRRC4C LRRTM3 LYST MAFB MAFK MAGEA8 MAGI2 MARCHF3 MBNL2 MCC MCUB MDFIC MFSD6 MGAT4C MGAT5 MICU2 MME MRGPRF MTARC1 MTX2 MXRA8 MYH9 MYL9 MYLK NACC2 NAPEPLD NCOR2 NDNF NDRG2 NEBL NECAB1 NES NFASC NFAT5 NFE2L1 NHERF2 NID1 NKAIN2 NLK NMRK1 NOS1AP NPAS3 NPHS1 NPHS2 NPNT NPR1 NR3C1 NRG4 NRIP2 NTNG1 OLFM3 OLFML2A OPCML OTUD7A P3H2 PABPN1 PACRG PAG1 PALLD PALS1 PAMR1 PAPPA PAQR7 PARD3B PARD6G PARVA PCDH9 PCED1B PDE3A PDE4DIP PDE6B PDGFRB PDLIM5 PHACTR4 PHLDB1 PHYHIP PIEZO1 PIGC PLA2R1 PLAC1 PLCE1 PLCG2 PLD1 PLEC PLEKHG3 PLEKHH2 PLOD2 PLPP3 PLS3 PLTP PNPT1 PODXL PON2 PPFIA4 PPM1H PPM1N PPP2R2B PRAMEF26 PRICKLE2 PRKCI PRKD1 PRKG1 PRKN PRODH2 PRR16 PRUNE2 PRX PTBP3 PTH1R PTPRD PTPRO PTPRQ RABGAP1L RAPGEF3 RASSF7 RASSF8 RBFOX1 RBMS1 RBPMS RCAN1 RCAN2 RELN RERG RETREG1 RIPOR1 RNF145 ROBO2 RPL10 RUSC2 RYR3 S100A6 SBF2 SCAMP1 SCN7A SEC13 SEMA3B SEMA3C SEMA3G SEMA5A SEPTIN11 SERINC5 SERPINI2 SFMBT2 SGIP1 SGK1 SH3RF1 SH3RF2 SHROOM2 SLC35F4 SLC36A1 SMAD5 SNCA SNU13 SNX25 SOST SOX6 SPARC SPATA22 SPATS2L SPOCK2 SPON2 SPTAN1 SRGAP1 SRGAP2 SRGAP2C SSBP2 ST3GAL1 ST3GAL6 ST6GALNAC2 ST6GALNAC3 STAC STAT1 STON1-GTF2A1L STON2 STX7 SULF1 SYNJ2 SYNPO SYTL1 SYTL4 TAOK1 TBXAS1 TCF21 TCF7L1 TENM2 TET3 TGFBR2 TGFBR3 THBS1 THSD7A TJP1 TLN2 TMEM106B TMEM132C TMEM150C TMEM266 TMEM64 TMOD3 TMSB4X TMTC1 TNNT2 TNS2 TOM1L2 TRAM2 TRIB2 TRIM54 TRIP12 TSC22D3 TSEN15 TSPAN2 TSPAN5 TTC14 TXNIP TXNRD2 TYRO3 UNC5D VASN VEGFA VIM WDR49 WIPF3 WT1 WWC2 XKR4 ZBTB7C ZEB2 ZNF277

Column: mmc2.xlsx-Table_S8-Medial_Distal_used_for_GO_analysis
Caption: incorporated all stages of RC development to active filtering nephrons (Figures 2A and S1, **Table S1**)  Tables S1–S15
Genes (601): ABLIM1 ACMSD ACSM2A ACSM2B ACSM3 ADAMTS1 ADAMTS15 ADAMTS16 ADAMTS9 ADCY6 ADGRB3 ADGRF1 ADGRG6 ADGRL3 AFDN AFF1 AIG1 AK3 ANK3 ANKDD1B ANKRD30BL ANKS1A ANOS1 ANXA11 ANXA3 ANXA4 APCDD1L ARFGEF3 ARHGAP18 ARHGAP24 ARHGAP26 ARHGAP29 ARHGAP6 ARHGEF10L ARHGEF19 ARHGEF28 ARHGEF3 ARHGEF38 ARID5B ARL4C ARMC3 ASPH ASTN2 ATF3 ATP10D ATP1B1 ATP6V0A4 ATP8B4 BACH1 BCAT1 BCKDHB BCL11A BCL6 BICC1 BICDL1 BLNK BMP7 BMPR1B BRINP3 C12orf75 CA12 CACNA1C CACNA1D CACNA2D1 CACNA2D3 CACNB4 CAMKMT CARMIL1 CASR CCDC148 CCDC198 CCDC30 CCN1 CCN2 CCND1 CCSER1 CD24 CD2AP CD96 CDH1 CDH12 CDH16 CDH3 CDH4 CDH6 CDHR2 CDHR3 CDK6 CFAP221 CFAP43 CFAP54 CFAP91 CFI CHST11 CLCN5 CLDN1 CLDN10 CLDN4 CLEC18A CLEC18B CLEC18C CLMN CLU CNKSR3 CNTN4 COBL COBLL1 COL27A1 COL4A2 COL4A4 COL5A2 COTL1 CREB5 CRIM1 CUBN CYS1 CYYR1 DAB1 DACH2 DAPK1 DCDC1 DCDC2 DDAH1 DDX10 DEPTOR DGKB DIAPH1 DIAPH2 DNAAF9 DNAH6 DNAH7 DNER DOC2B DOCK8 DOK6 DPP4 DPY19L2 DPYD DPYS DSCAML1 DSEL DSP DZIP1L EDIL3 EFNA5 EFNB2 EGFR EIF3J ELF3 EML6 EMX2 ENTPD5 ENTREP2 EPB41L5 EPCAM EPHA2 EPHA4 EPHA6 EPHA7 EPOR EPS8 EPS8L1 EPS8L2 ERBB4 ESRRG EXPH5 EXT1 EZR FAAH2 FAM110B FAM149A FAM171A1 FAR2 FARP1 FGD4 FGF13 FGFR3 FGFR4 FHIT FHOD3 FMN1 FRAS1 FREM1 FREM2 FRMD4B FSTL5 FUT9 GAB2 GABRG3 GALNT13 GALNT14 GATA3 GFRA2 GK GLCE GLIS1 GLIS3 GLYATL1 GLYCTK GNAQ GPC6 GPR39 GRAMD2B GRB14 GRB7 GRHL2 GRIP1 GRM8 GULP1 HES1 HES4 HGD HIF3A HMGA1 HNF1B HNF4G HOMER1 HOOK1 HOOK2 HOXB7 HPGD HPN HS3ST3B1 HS6ST1 HS6ST2 HS6ST3 HSPD1 HSPG2 HTR2C HYDIN ICA1 ID4 IGFBP2 IGFBP7 IL1RAPL1 IL1RAPL2 IMMP2L IMPA2 INPP4B IQCH ISG15 ITGA1 ITGA2 ITGAV ITGB8 ITM2B IVNS1ABP JAG1 JUP KALRN KANSL1L KAZN KCNC3 KCNIP4 KCNJ1 KCNJ15 KCNJ16 KCNJ3 KCNMA1 KCNMB4 KCNQ1 KCP KCTD1 KCTD8 KHDRBS2 KIAA1217 KIF12 KIF13B KIF21A KIFC3 KIRREL1 KLF6 KLHDC10 KLHL13 KLHL29 KRT17 KRT18 KRT19 L1CAM LAMA1 LAMB1 LARGE1 LATS2 LFNG LGR4 LGR5 LHX1 LIMCH1 LIN7A LLGL2 LMBRD1 LRBA LRP2 LRRC4C LRRC75B LRRIQ1 LRRK2 LURAP1L LYPD6B MACC1 MAFF MAFK MAGI1 MAL MAML2 MAP3K1 MAP3K13 MAP3K14 MAP7 MAPK10 MAPK15 MAST4 MBD5 MCF2L MCU MECOM MEGF11 MERTK MET MFHAS1 MGLL MID1 MITF MLLT3 MNS1 MOB3B MOXD1 MPC1 MPPED2 MSR1 MTCL1 MTSS1 MUC6 MUSK MYEOV MYO1D MYO3A MYO3B MYO5B MYO6 MYOF MYRFL NAALADL2 NALF1 NCALD NCOA2 NEDD4L NEDD9 NEGR1 NFAT5 NFKBIA NHERF4 NHS NHSL1 NIPAL1 NLGN1 NMNAT3 NOS1AP NOX4 NPAS3 NPNT NR3C2 NR6A1 NRG1 NRG3 NRXN3 NTM NTN4 NUMB OCA2 OPCML OSBPL3 P3H2 PALM2AKAP2 PAM PAPPA2 PAQR5 PATJ PAX8 PBX1 PCDH7 PCLO PDE10A PDE4B PDE4D PDE7B PDE8A PDE9A PDGFD PDZRN3 PELI2 PGCKA1 PGGHG PGM5 PHACTR1 PHLDB1 PICALM PIK3C2G PIP5K1B PITPNC1 PKHD1 PKP4 PLAGL1 PLCH1 PLCL1 PLEKHA1 PLEKHA5 PLEKHA6 PLEKHA7 PLPPR1 PLS1 PLXNA4 PLXNB1 PODXL2 PPARA PPARG PPARGC1A PPFIA2 PPFIBP1 PPL PPM1H PPP1R12C PRAG1 PRDM16 PRICKLE2 PRKAA2 PRKAG2 PRKCA PRKCQ PRKD1 PRKN PRLR PROM1 PSTPIP2 PTGER3 PTGR1 PTH2R PTPN13 PTPN3 PTPRK RAB11FIP2 RAB3IP RAD9A RALYL RAP1GAP2 RAPGEF3 RARB RASSF7 RBFOX3 RBM20 RBM41 RBM47 RBPMS RDH10 RET RGL3 RHOBTB1 RHOBTB3 RHPN2 RNF180 ROR1 RPGR RPH3AL RTN4 RUFY3 RUNX1 RYR2 SAMD12 SAMD4A SAMD5 SAT1 SATB2 SCIN SCUBE3 SDK1 SEMA3D SEMA5A SEMA6A SERINC5 SERPINF2 SFXN5 SGCG SHANK2 SHISA9 SHROOM4 SIM1 SIM2 SKAP1 SLC12A1 SLC13A1 SLC14A2 SLC16A10 SLC16A12 SLC17A1 SLC1A1 SLC20A2 SLC27A2 SLC39A11 SLC3A1 SLC44A3 SLC44A5 SLC4A4 SLC8A1 SLCO3A1 SLFN13 SLIT2 SMS SMTNL2 SNTB1 SNTB2 SNTG1 SNX29 SORBS2 SPATA17 SPATS2L SPEF2 SPON1 SPTLC3 ST14 STARD13 STK32B STON2 STX3 STXBP4 SULT1C2 SUSD1 SUSD4 SYK SYNDIG1 SYNE1 SYT17 TANK TAOK3 TBC1D4 TBC1D9 TBX2 TDRP TENM1 TFAP2A TFCP2L1 TGIF1 THRB TJP2 TMC4 TMC6 TMCO4 TMEM232 TMEM51 TMEM52B TMEM72 TMPRSS4 TNFRSF10B TNFRSF12A TNIK TNS3 TOM1L1 TOX3 TRHDE TRIB1 TRIB2 TRIM24 TRPM3 TRPS1 TSPAN12 TSPAN18 UBE2E2 UGCG UGT2B7 ULK4 UMAD1 UNC13C UNC5D USH1C USP25 USP43 USP53 UTRN VAV3 VCL VEPH1 VIL1 VOPP1 VPS13B VWA8 WDR72 WDR86 WFDC2 WLS WWC1 WWC2 WWOX WWTR1 XKR6 ZBBX ZBTB38 ZC3HAV1 ZDHHC14 ZHX3 ZNF385B ZNF385D ZNRF3
